Paper: PMC10011425
Gene lists read by software from the paper's tables and supplementary files (Rummagene). Names were converted to human gene symbols, whatever the organism studied; row order is not kept.

Column: main.nxml--Gene
Caption: carried out using the RT-PCR Kit (CWBIO, China), and the procedures were followed exactly. **Table 1**  Primer sequences used in this studyAAASPFKMGPIHIF1AUGP2PKMPGM2GAPDHMCT1ALDH3A2PFKLPCK2HK2PGK1MYC
Genes (14): AAAS, ALDH3A2, GAPDH, GPI, HIF1A, HK2, MYC, PCK2, PFKL, PFKM, PGK1, PGM2, PKM, UGP2
